Paper: PMC12920572
Source: Rummagene, which extracts columns of genes from supplementary tables. Genes are given as human symbols even where the study used another organism, and not in the table's order.

Column: Table4.xlsx-Sheet1-Unnamed_40
Genes (577): RASD1, LIMA1, APOL1, CNN3, COL4A2, NR2F1, TUBA1C, FBLN2, LTBP1, FLRT2, TMEM47, CCL8, RCN3, COL7A1, MGLL, RBPMS, GLT8D2, MYLK, BICC1, ADAMTS1, KDELR3, CDC42EP1, RHOB, SEZ6L2, PCOLCE, CYGB, TUBA1B, TSPAN4, SPATS2L, PDLIM3, HTRA1, FIBIN, CERCAM, PAPSS2, IL11, SEMA5A, CTSK, MYH11, CXCL1, IRAG1, HSPG2, AXL, SGIP1, CCDC34, LGALS1, ENAH, BCAT1, DDR2, NCKAP1, CSRP2, YAP1, FRZB, BDKRB1, BHLHE41, LTBP2, PHLDA3, GOLM1, COLEC12, GNA11, ANGPTL4, PPIC, ELN, LUM, HSPB1, TINAGL1, TCF21, CPE, CHRDL2, KCNE4, TUBB, ACTG1, LAPTM4B, FMOD, NNMT, FXYD6, SNAI2, PDCD5, SOD3, CDH13, SPARCL1, EPS8, ATF3, PTGR1, ARHGAP29, TAGLN, GJA4, ANTXR1, CCN2, COL3A1, BMP2, RAMP1, MMP2, CILP, SQSTM1, SLIRP, PDIA4, CYBRD1, GGT5, GJA1, SOX4, PLAT, PCDH18, CXCL12, TFPI2, ASPN, BAG3, ID4, IGF2, NET1, SORBS2, CST1, TGFB1I1, OMD, IFI27, PDLIM1, TJP1, COL6A1, TMEM45A, GPX8, FOS, CNN1, IL1R1, FAM20C, MFGE8, CLEC11A, MFAP2, NTM, IGFBP2, TMEM98, BOC, HSPB8, DIO2, CTTN, MRGPRF, FHL1, MFAP5, CPED1, BMP1, BATF3, SSPN, IGFBP4, SERPINF1, EMP2, MXRA8, ROBO1, WFDC1, CD63, NRP1, GREM1, FGFR1, DPYSL3, COL18A1, PLD3, LRP1, ABL2, HEYL, PDGFA, MMP11, DST, NR2F2, FERMT2, NTRK2, TWIST2, JAG1, CAV1, PTGIS, MGP, PLTP, AKAP12, PMP22, THBS4, RGS3, NBL1, LTBP4, ABCC9, TMEM119, PODNL1, ACTG2, PYCR1, NES, OLFML2B, RGS5, FSTL3, PLA2G2A, RPN2, F2R, FBLN5, COL8A1, CKAP4, TUBB2A, FKBP9, PPP1R14B, CAMK2N1, VCAM1, FBLN1, QSOX1, CXCL14, MARCKS, ABI3BP, CD59, SFRP2, IGFBP3, EGFL6, PBX1, CA12, COL6A3, PCDH7, SLIT3, TIMP2, CD248, IL24, FILIP1L, CCND1, FKBP10, CTHRC1, ESAM, EMP1, C1R, TWIST1, CRISPLD2, DPT, LAMA4, CYB5A, HEG1, TSC22D1, SYNM, ASPH, ACKR3, SERPING1, SYNPO2, HES4, ITGBL1, RAB13, ERRFI1, MMP1, ZNF503, MAP1B, MT1M, UGDH, GJB2, LMOD1, RCN1, SAMD11, FNDC1, NEXN, FBXO32, FILIP1, RRAD, NRP2, ANGPT2, NFIB, RARRES2, SCPEP1, CDH11, STOM, AEBP1, SERPINE2, PLS3, CFH, APOD, RAB31, MMP23B, ISOC2, PFN2, DNAJC15, YIF1A, NUPR1, SPRED1, FAM114A1, PDGFRA, MRC2, MME, ZNF703, SHISA2, DKK3, FSCN1, COL12A1, MXRA5, LOX, S100A11, MGST1, HGF, PHLDA1, CEBPD, PLXDC2, C1orf54, FMO2, C3, PTPRN, PLN, CFD, SERPINE1, CKB, SSR3, UNC5B, PAPPA, CCN1, COL10A1, VASN, TMEM176A, SFRP4, ECM1, PTGDS, LY6E, TSKU, DPYSL2, CD151, WASL, ADAMTS4, CREB3L1, PDLIM4, BGN, COL14A1, OAF, NID1, PDPN, PXDN, RAB32, PLAC9, NME1, LAMB1, GADD45B, HIGD1B, C1QTNF3, RRBP1, EHD2, TUSC3, CLU, EPAS1, THBS2, DAB2, RRAS, OLFML3, SPOCK1, EDNRB, CLIC4, CEBPB, COL5A2, HEY1, PRSS23, HAS2, HAS1, VIM, SPTBN1, SFRP1, PODN, FOXS1, FAP, MFAP4, HES1, F3, CHN1, MT1E, DES, COL5A1, SULF1, LMAN1, TPBG, SPARC, TBX3, CXCL5, MMP13, DCN, CPXM1, INMT, FBN1, CCL21, MSRB3, MAF, WNT5A, STEAP1, CCDC80, IFI6, SGCE, GPM6B, PON2, S100A13, FAT1, POSTN, COL1A2, VGLL3, SSTR2, UACA, SERPINH1, FHL2, CRABP2, TIMP1, EMILIN1, NR4A1, CDK4, PPIB, EGR1, CALU, FN1, GEM, ITIH5, FGF7, DSEL, GSTP1, CD9, LOXL1, TPM2, OSMR, EGFLAM, TBX2, PLXDC1, ISLR, PRELP, GPNMB, DACT1, ACTB, TGFBI, THY1, RHOBTB3, TSHZ2, IGFBP5, MMP14, TCF4, TNFAIP6, MCAM, COL16A1, NOTCH3, CALD1, MT-CO3, PI15, TNFRSF12A, C7, SPON2, LOXL2, RGS16, EFEMP1, FZD8, CCL2, CRIP2, C11orf96, CSRP1, CRYAB, SRM, PRRX1, CXCL6, C2, IFITM3, PTN, TSPAN11, MT1X, GNG11, PI16, CCL19, ADAMTS12, ITGAV, DSTN, COL15A1, NUAK1, HSPA1B, PALLD, C1S, LMCD1, PTGER3, TDO2, SCG5, MOXD1, WWTR1, TNC, OLFML2A, CCL26, ECM2, SLC7A2, BARX1, RARRES1, ABCA1, TMEM158, RHOC, DUT, MDK, HSPB6, TPM1, LHFPL2, TCEAL7, COL1A1, HEPH, THBS1, NDUFC2, ANGPTL2, NEURL1B, ENC1, PRDX4, UQCRQ, LGALS3BP, ID3, PLOD2, ADAMTS2, IGFBP6, COL5A3, HSD11B1, ALDH1A3, GNG12, IGFBP7, PKIG, GSTM3, CAV2, PPP1R14A, PDGFRB, TMED3, EDIL3, COL6A2, P4HA2, APP, LAMC1, COX4I2, ID1, P4HB, SDC2, HTRA3, LAMA2, DLC1, EFEMP2, CXCL9, MYO1B, HSP90AA1, SLC39A14, PRR16, KLF4, RSPO3, STEAP2, SRPX2, ARPC1A, RBP4, TFPI, MYL9, TIMM13, ENPEP, FSTL1, RND3, RAI14, OGN, VCAN, AGT, WLS, CCL11, GSN, NID2, CSPG4, CHI3L1, MEDAG, PLAU, MMP3, BASP1, GAS1, MT2A, CD109, RCAN1, HSPA1A, SMOC2, CRIM1, EDNRA, IGF1, RBP1, INHBA, FOXF1, RAB3B, SLIT2, TP53I11, A2M, ADAM9, ACVRL1, TIMP3, CHPF, ECRG4, COX7A1, CST3, CCN4, ACTA2, COL4A1, MGST3, LGR4, GASK1B, TMEM176B

Column: Table5.xlsx-T-Unnamed_32
Genes (202): SMC2, IL1B, IL33, DNASE1L3, CMSS1, APOC1, VWF, EGR3, PSCA, RHOJ, CCND1, THBS1, PLAUR, H2AC6, RCN1, WFDC1, IGFBP7, NR2F2, SLC12A2, MGAT4B, CXCL10, HHEX, CALD1, SELE, CCL28, JAG1, CRYAB, ANKRD36C, BCL2A1, TIE1, DPYSL2, MT1G, SEMA6A, BCL6B, IRAG1, C19orf33, ASRGL1, MXRA5, CYGB, ZNF503, MMRN2, ABHD11, CCL19, CTSK, GLUL, APOD, CDC42EP4, COL6A2, TNC, LAMB1, FLT1, SLCO2A1, RBP7, DAG1, RASGRP3, LAPTM4B, GPX2, ABCA1, PTGS2, ADIRF, NOTCH4, PBX1, RHOBTB3, ELF3, ECI1, THY1, COL8A1, SERPINA1, SH3RF1, CAV1, PPIC, CCDC34, NBL1, TNFAIP2, AK1, CYC1, EPAS1, FN1, ECHS1, MT-ATP8, FJX1, TMEM176B, CDH5, NHSL3, FILIP1, CXCL11, SPRED1, HLA-DPB1, MAP1B, LAMC1, MGLL, DSG2, H1-0, TSPAN15, COL4A1, CHST2, SULT1C2, IGFBP6, KRT19, PLTP, PON2, PKIG, MROH6, FBLN1, FKBP9, IGF2, IL1RN, GNG12, MCAM, TAGLN, IL34, SERPING1, COL6A1, TRIM2, IFITM3, GPRC5B, SELP, CLDN5, TFF3, RGS5, CAV2, CD200, IL6, ADAM15, ERBB3, EHD2, FAM167B, SMIM22, SYNPO2, LGI4, CLEC7A, S100A9, CXCL12, NRN1, ERG, LRATD2, FILIP1L, LAMA4, MUC1, G0S2, IFI27, BACE2, COL18A1, SOD2, DPYSL3, GBP1, COXFA4L2, SERPINH1, CD93, LTC4S, RBP5, HSD3B7, S100A8, MARCKS, IFI30, SOD3, HES1, TMED3, SPNS2, ADAMTS9, LTBP4, RTKN2, CCDC144A, MT-CYB, NOTCH3, ETS2, FOXC1, TACSTD2, EPS8, PLN, CYYR1, TSPAN7, MMP2, VCAN, NUPR1, CTNND1, TSPAN4, S100P, EGLN3, SMIM14, NID1, TRIB1, MALL, BRCA2, FCGR3B, FSTL1, LDB2, SPARCL1, BGN, TGFBI, FBLN2, MFGE8, TMEM54, PLXDC2, TIMM13, PDGFRB, CAPN8, DYNC2I2, FERMT2, B3GNT5, BRI3, DKK3

Column: Table5.xlsx-Fibroblasts-Myofibroblast_myCAFs
Genes (210): BATF3, GADD45A, KCNMA1, PARM1, APLNR, STOM, NRARP, RERGL, VIM, CPM, KCNMB1, CALD1, SH3RF1, EPAS1, CYSTM1, DKK3, MYL9, SOD3, SPARCL1, FOXC1, EDIL3, CRISPLD2, SLC8A1, MROH8, COX7A1, ADAMTS4, PDGFRB, C11orf96, PKIG, ECM2, CAV1, TRNP1, CSPG4, RBPMS, SPRY1, EDNRA, COX6C, ACTA2, DPYSL2, GPR183, HSPB8, PLN, ATP1B1, TDO2, ADAP2, AQP1, ARHGAP29, OLFML2B, MGST3, GPRC5C, HSPB6, CCR10, SLC7A2, IFI27, PROCR, ISG15, MRGPRF, OLFML2A, ADIRF, FILIP1, GJA4, SYNM, IGFBP7, CHCHD10, CXCL9, NOTCH3, FHL1, EHD2, IGFBP2, ADAMTS9, ACTG2, UACA, TFPI, STEAP4, FRZB, COL18A1, CSRP1, MYLK, SEMA5A, HGF, COL4A2, CRIP2, NCOA7, LAMC1, MGP, KRT18, NEURL1B, TBX2, CCDC3, ZNF703, INSR, YAP1, ARPC1A, RASD2, GSN, TINAGL1, IRAG1, JAG1, RGS16, GADD45B, NR2F2, CRIM1, MGLL, CSRP2, SMOC2, CD9, DLC1, PDK4, HES4, PLAC9, RASD1, TSC22D1, ESAM, MCAM, ABCC9, CX3CL1, LAMA3, GPX3, SORBS2, NTRK2, CRYAB, TAGLN, WFDC1, ANGPT2, PGF, FKBP4, RRAS, MAP1B, PHLDA1, SPTBN1, NPNT, PDGFA, HEYL, CALCRL, ADAMTS1, TESC, FAM13C, SLC12A2, KCNJ8, FILIP1L, ANO1, CKB, PRSS23, SYNPO2, GPR4, RPL8, NRP1, NID1, NET1, ECEL1, PTP4A3, DSTN, LMOD1, MFGE8, FAM162B, SGCA, IFIT2, ITGA7, DST, IFIT3, FOXS1, KCNE4, COL14A1, A2M, TSPAN15, AKAP12, MYH11, SGIP1, PPARGC1A, ENPEP, ID3, CAV2, FBXO32, RGS5, CD59, CDH13, TPPP3, COXFA4L2, NFIB, PLXDC1, EGFLAM, HIGD1B, LGI4, CDC42EP4, COX4I2, PPP1R14A, BCAM, ID4, FXYD1, SLIT3, FAT1, FJX1, EPS8, EGFL6, IFITM3, SNCG, MYO1B, FMO3, COL4A1, SSTR2, NES, CPE, PLS3, SYNPO, PI15, THBD, TMEM47, PDLIM1, THBS1, CCL8
